Paper: PMC12662971
Gene lists read by software from the paper's tables and supplementary files (Rummagene). Names were converted to human gene symbols, whatever the organism studied; row order is not kept.

Column: 12672_2025_4029_MOESM1_ESM.docx-0-Table_S1_Multivariable_Cox_regression_analysis_to_screen_out_OSRGs_with_most_significant_prognostic_values
Genes (7): CCL7, CDCA3, CRABP2, IRF6, MAGEA4, PLG, SAA1

Column: 12672_2025_4029_MOESM1_ESM.docx-3-Table_S4_Correlation_analysis_to_identify_miRNA-OS_regulatory_pairs_1
Genes (5): CDCA3, CRABP2, IRF6, MAGEA4, SAA1
